Paper: PMC11551750
Gene lists read by software from the paper's tables and supplementary files (Rummagene). Names were converted to human gene symbols, whatever the organism studied; row order is not kept.

Column: gkae811.nxml-Table_1-Gene_names
Genes (24): PMS2 OGG1 RRM2 TALDO1 CDC7 POLH NQO1 EXO1 G6PD XPC DDB2 PCNA MSH2 TXN PGD PTGR1 GSR PRDX1 RRM2B TXNRD1 MRE11 GSTA4 RAD51 GCLM
